Paper: PMC12566808
Source: Rummagene, which extracts columns of genes from supplementary tables. Genes are given as human symbols even where the study used another organism, and not in the table's order.

Column: pharmaceutics-17-01238.nxml-Table_1-Formulations
Genes (5): ATP5PF, F2, F3, F5, F7
